Paper: PMC11717516
Gene lists read by software from the paper's tables and supplementary files (Rummagene). Names were converted to human gene symbols, whatever the organism studied; row order is not kept.

Column: hc9-9-e0618.nxml-TABLE_1-Gene
Genes (12): TOR1B INSR HSD17B13 PNPLA3 GCKR MBOAT7 TM6SF2 MTTP APOE MTARC1 ADH1B TRIB1
